Paper: PMC7358223
Source: Rummagene, which extracts columns of genes from supplementary tables. Genes are given as human symbols even where the study used another organism, and not in the table's order.

Column: main.nxml--Gene_Names
Caption: considered significant, and the top 10 significantly upregulated and downregulated proteins are listed in **Table 1**  Top 10 Upregulated and Downregulated ProteinsIGLC7HBBDKFZp686K18196CA1V3-2IGHV3-74JCHAINQ9UL72GCP01594F5-20ORM1IGHDSERPINA3TFRCC1QBC1QASERPINA7S6BAR0FCGR3A
Genes (11): C1QA C1QB CA1 FCGR3A GC HBB JCHAIN ORM1 SERPINA3 SERPINA7 TFRC
